Paper: PMC8201395
Source: Rummagene, which extracts columns of genes from supplementary tables. Genes are given as human symbols even where the study used another organism, and not in the table's order.

Column: fcell-09-683254.nxml--Symbol
Caption: to provide novel ideas for future research regarding the pathogenesis and development of HNSCC (**Table 2**)  Regulation of m6A modification in head and neck squamous cell carcinoma (HNSC)METTL3YTHDF1METTL3/IGF2BP1ALKBH5METTL3/14YTHDC2
Genes (19): IGF2BP2 HNRNPA2B1 METTL16 YTHDF3 YTHDF1 ALKBH5 ZCCHC4 YTHDF2 WTAP RBM15 HNRNPC FTO ZC3H13 METTL3 RBM15B YTHDC1 METTL14 IGF2BP3 YTHDC2
